Paper: PMC9174756
Source: Rummagene, which extracts columns of genes from supplementary tables. Genes are given as human symbols even where the study used another organism, and not in the table's order.

Column: fgene-13-828543.nxml--ID
Caption: Supplementary Material 1. Univariate Cox analysis was used obtain 10 genes related to prognosis (**Table 2**)  Univariate Cox regression analysisLowerSLC16A3FKBP4GAPDHHMMRB4GALT1SLC2A1PGAM1PGM2STC1ERO1A
Genes (10): GAPDH, HMMR, SLC16A3, B4GALT1, FKBP4, SLC2A1, PGAM1, STC1, ERO1A, PGM2

Column: Table1.doc-0-Gene
Caption: Click here for additional data file
Genes (5): HMMR, STC1, FKBP4, B4GALT1, SLC2A1
